Gene lists read by software from the paper's tables and supplementary files (Rummagene). Names were converted to human gene symbols, whatever the organism studied; row order is not kept.

Genes (1532): TAS1R1 GNPTAB NOL6 EVA1C HSF4 TNFSF4 TGIF2-RAB5IF RPS6KA2 KREMEN2 C1orf21 HSD17B6 ZNF517 CLU LRRC2 MFAP5 FERMT3 NPAS1 PTGS1 PIP5K1A MEX3B CMC2 IRAK2 MCF2L2 DIXDC1 SYT8 ZDHHC15 FAM219A MAP4 LPIN1 CD320 NFIL3 ASB14 PPP1R14C AHRR ATP2A1 ZNF862 PIKFYVE GFPT2 ALDH3A2 KRAS LARP6 UNC13A GNLY MCF2 DDX20 CFLAR ANK3 SCN3A OLFML2B PIM3 MTMR12 MYOM2 DIRAS1 IL6R NDRG2 ERVK3-1 CDH8 MLLT3 NPPA DCX MN1 MMP19 MALL CPS1 SYNE2 PPP1R3E RAP1GAP2 RNF152 OPN3 MRC2 CCT2 NTF4 SLC5A1 KLF2 SAMD4A UBE2S MRPL19 YPEL1 SLFN12 POLA2 SUMF1 CHST10 RPL5 BNIP5 LRRC14B ACOX3 FITM1 DVL1 NR4A1 TAF13 EPHX1 CILP SORD SBK1 HMGCS1 RND3 TANGO6 LUZP1 ANKRD13A FOXJ2 HIVEP3 VPS37B SNX7 CREBRF LMO2 LRRC56 ZYX SCO1 YIPF7 IGFBP7 RGN SPTAN1 KCNIP2 SRSF1 PPP2R5A CAST HEG1 PLP2 FAM178B DUOX1 SLC1A4 PKDCC S100A1 PDGFRB SLK FZD7 MDFIC PARM1 KCNMA1 AIF1L PACSIN1 PKP4 DENND3 SLC19A1 HNRNPA1 HSD3B7 PLGRKT AMOTL2 PROB1 STK24 TNS3 MST1 BHLHE40 SLC25A29 FOXS1 CDHR4 PRICKLE1 NPIPA3 ST6GALNAC2 GIT2 FSTL1 HSD17B3 SLC1A2 CCDC3 JAK2 PTK2B SORCS3 LIPA NT5M BCL2 N4BP3 INHBB SLC22A17 SCAF11 EPB41 HSPB7 CCN2 BCL3 TLCD4 DENND2C SYT3 HDAC9 BORCS7 LAMP5 RNF213 FSD1 LYPD6B PPP1R1A HMCES SNX9 CAV1 LSMEM1 ITGBL1 SKA2 ANXA11 TGFBR2 SYT1 DIPK2A CCDC39 HMGCR RAB15 TNFRSF12A BYSL HRH1 MAK16 MMP11 GLCCI1 BCL6 BTBD16 WIPI1 SLN ITPR3 MYOM3 RPS17 NEUROD2 TENM4 CTDSP1 KLHDC9 GPX3 CENPN PANK1 CCDC197 MTURN KLF7 STK17B SOAT2 ZNF280C TMEM121B LMNTD2 NTM BBC3 ABCD1 HECA NPTX2 CPT1C CCDC110 CCDC74A TYRO3 CBLB MTSS1 MXD4 IRAG1 FAM234B SLC9D1 BRSK1 KCNJ6 FARSB OVGP1 AQP5 STARD13 NPR3 PICK1 STARD3NL DEFB103B ABCC3 TSPAN9 SRSF3 L1CAM ZBTB16 FOXA1 MXRA5 RNF224 LGI4 ATP7B DDX5 PDF SECTM1 OCEL1 RAN CYP27C1 ZNF503 NR4A2 ATP9A ARHGAP42 EID1 BCAS1 AKR1D1 TEDC2 RUBCN GASK1B PPP2R2C CYFIP2 RICTOR TNFRSF25 COL4A6 ARSK ERF SYNGR1 LTK C1QL4 FRMD6 TKT ALDH18A1 BOP1 FKBP3 BEX3 KIAA0232 RRS1 MKI67 CAMK2D KLF3 CBR3 ARL4D ABCF2 L3MBTL1 ITIH1 SCN5A SEMA6A B3GALT2 INSRR FOXK1 REM2 C1QTNF6 LSS ADPRM CELA3A BAG5 SNED1 SLIRP RPS15 PRKCA CD34 AGAP2 STUM ANGPTL2 DCHS1 KIF24 TMX2 THBS1 MRE11 TPPP3 PAQR6 ENC1 GPX1 TRPM8 CLIC1 GRAMD2B VNN1 NIPSNAP1 SSR3 NGEF FRMPD4 TLK1 GLS MPZL1 CDC42EP1 OASL TCTN2 EFNB2 EEF1A2 COL26A1 ELOVL4 JUND SCN1B HSPB8 MAFA MTHFR IP6K3 PTS DNAAF3 MXI1 SH3TC2 S100A16 RGL2 LDOC1 MYO1B PTP4A3 CTNND1 SRM CCNA1 ZNF385A NHP2 SULF1 LNPEP CCN1 STING1 CD79B TTBK2 ANKRD9 COMP EXPH5 PPP1R3C P2RX7 RPS3 LRP2 USP18 SRPX TMEM140 CAPS STARD9 TMCO4 RNF41 ANKRD23 WDR77 TSPAN2 MYL9 PRMT5 MAMLD1 SERPINF2 HSPA1A RGS16 GALNT10 CNN2 ANKRD34A PALM SPAG11B CNNM4 ENPP6 GPC2 ARHGEF6 ECHDC3 CPT1A RXRA EGFLAM ANKRD40 LRRC3B MARCHF1 RGS9 TMT1B KCNE5 PNRC1 ALS2CL CPEB2 KAT2B PUS7 DLC1 HSD17B2 COQ8A DUSP6 MRPL12 SRP19 PRKCD ZNF300 DBNDD2 VSTM2L REEP2 WFDC1 PI15 RAPGEF5 PTPRB RASGEF1C KIAA1217 SRPK3 CSPG4 ABTB1 EGLN3 DDOST VGLL2 SEMA3F SNRPD1 IER2 ATAT1 SLC6A1 SNTA1 TRAF1 GLRX RAB30 CDC73 NEDD4 RPS18 IFFO2 PDSS1 KDSR INAVA NHERF1 DENND4C APRT ELF1 PPM1A AKR1B15 SLC43A2 TCEA3 TIGAR BCR RNF144B MED12L CAVIN2 EMP3 PYCR3 R3HDM1 AP3B2 DHCR24 C2CD3 SMIM29 IFIT3 RRAD FBXW7 CDHR3 PIK3IP1 MNT VGLL3 TMEM126A NAV2 SCN3B GNGT2 RHOB GTF2H2C NBEAL2 INSIG1 SPAG9 ST3GAL1 PLCH1 ARHGAP21 MXD3 SNRPN AMMECR1 TDP2 HPGD EVC EFHD2 NMNAT3 PAICS PRR7 ADIRF ADRB2 RBM28 DENND2B ZNF514 GAB1 C10orf71 TRPM4 CCDC127 TMEM25 CHAMP1 TRIM47 LYST PRRX1 MB NUAK1 SERTAD4 SEPTIN8 PITX2 PTPRU FGD2 XRCC4 DES ARHGAP9 FAM20A SLC9A4 WSCD1 LIMA1 RASA4B PAK1IP1 WDR19 ITPR2 IL31RA LFNG S100A13 DIAPH1 MRPL42 VWA2 TIPE3 FBXO16 ADCY9 SEPTIN11 SEMA4A MEF2A PARP12 INSR COL16A1 SPX MADD STAT5A PLXNA2 PDLIM2 KIF13B WFDC10B RANBP10 SLC17A7 PRR16 PTRH1 PAWR MINAR1 RGS3 RORA CD7 EDNRB NCR3LG1 CALM2 ECM1 GIT1 HNRNPU KLF8 SOD3 PCDHGA2 SORBS1 EBNA1BP2 EMILIN1 ZIC4 KCNA1 MYCBP STK31 NR3C1 RHOQ BACH2 RASD1 VLDLR PAK5 MTG1 FKBP1A PUM3 ZFAND5 HECW2 NKX3-2 RPL35A KDM7A ADORA1 SCN10A LIMD1 PYURF LHX4 EN2 PLIN2 MCAM CDH11 RPS2 BAIAP2L2 EHD1 MAP3K7CL RGS6 DNAJC12 PLCH2 RPL13A FOLR1 MYEF2 SLC34A3 DEK DLX3 RNF19B GRIA3 VDR PRKN NHSL3 CD5 TOMM40 SYDE1 PLEKHA4 GBP1 GRIA1 SLC6A17 LYSMD4 PCK2 PTRH2 SLCO4C1 WDR31 LBP ACSS2 DGKZ SRL C1QBP MRTO4 RPL27 SLC29A4 NHLRC3 CHCHD10 CYSLTR1 GPD2 CAPN3 VPS13C PDPN GTPBP4 HDAC5 ADISSP HID1 FGFBP2 ADAMTS6 PABPC1L PDE4B SLC43A1 XKR8 MYO15B ARNT2 KPNA2 RRP9 TXLNB ST3GAL6 MAPRE3 MELTF LTF NOS1AP CFAP70 RDH10 FHAD1 H4C8 SNAP91 SNX21 PTPN13 B4GALNT3 RNF115 FDFT1 RTKN2 EIPR1 CORO7 RASGEF1B NME1 ALPL RPL10A EMC1 UHRF1 PLCG2 NHSL1 SLC44A2 TOM1L2 SEMA3B YWHAH BICD2 CARHSP1 FBXL8 CCDC60 NRAP SLC4A3 MLLT11 UPRT DST MRPS12 SEMA6D ACTA2 UBALD2 STRBP MRPL32 CAPN9 RBM4 ACTG2 SRPX2 DECR1 CFH MYO6 ATIC STK10 FGF1 FBLN1 PTGER2 TRMT10C JMJD4 SSB C7 IQCN NACC1 ZFYVE21 PNMA8A CYP1B1 MTMR11 ACOT8 TCP11L2 ZNF146 TNFAIP8 SLC22A23 SEMA5A DNAJB4 CEBPG ZNF471 MID1 PLA2G4C WWC2 MFAP3L TJP2 CMYA5 KLF13 DUSP8 PODXL2 SPRR2G KIF18B ARL6IP6 LGALS3 MARCHF4 TNS1 TMEM59L TBC1D3F RCN1 C2CD4A AKR1B10 GOSR2 MAPT C11orf52 SKAP2 SLC37A1 DTNA ADHFE1 NEK6 PRICKLE2 FAM76A CEMIP GADD45G SERPINH1 EIF4A1 GSR GSG1 MLXIPL FHL2 ITGAX DCLK3 EXOG ADAMTS5 BTBD6 TPRG1 RNPEPL1 CLDN5 GJD4 GPATCH4 ARL4A PTPRCAP TFCP2L1 RPS10 FADS3 IGSF1 MESD STKLD1 TMEM74B LRRC1 PPDPF ARRDC2 TTLL3 ARID5A GBE1 BMF TRIM7 ATF3 ANXA4 MPHOSPH6 LVRN CASS4 KPRP BLTP1 MAP3K8 FNIP2 ERG28 DZIP1 ZNF280B TTL DPYSL5 AGO2 TCF7 ITGA6 AHCY AKR1C1 KIFC2 KLF4 PLK2 COTL1 RPS16 CLIP1 TICAM2 HARS1 FANK1 SESN2 CTXN1 HUNK RIMS3 CYP27A1 BBS9 PIGQ UNC13D MSTN NSG1 FETUB TMPO TMEM97 SYNPO RAB6B SNN CRYM FGF14 COL14A1 DEFB103A NEB CPNE8 VWA5A INHBA AHNAK2 PKIG ABI3 ESYT2 SHROOM2 DMBT1 RNF19A CORO6 ANKRD44 ALDH1A2 SEPTIN4 APEX1 PTK7 HNRNPM CNTNAP3B C1orf198 PXK PDK4 NTN4 ARMCX2 LDHB LONRF1 FASTKD1 DYSF ZNF436 GLIS3 GPR68 TCF4 PELI2 SVIL FAXDC2 RASSF2 SYNPO2L POP5 DHCR7 CDON MX1 SERTAD1 HSPA1B KSR1 NPM3 ZNF365 RPL18A NETO2 IL2RG ECM2 TDRD1 SPOCK2 TMEFF1 FAM216A CCDC63 PIBF1 FOXN3 KLF11 GLRX5 GLDC GANC TMEM132B DYNLL1 MFNG EPB41L2 ATP2B4 ALDH1B1 ITGA5 PARP4 SLX9 AFF3 ORAI3 ZDHHC22 BOLA2B NQO1 PLCXD2 RIOX2 MSMO1 ESRP1 MINDY2 TSPAN6 SHROOM3 EIF2AK3 SLC38A4 LRRN1 IGIP SESN3 CEP78 PSMC3IP SPSB1 HMGB2 NR1D1 LTBP4 MEST NEBL SRGAP1 PCBP3 MRGPRF HOPX SRXN1 JUN PLEKHG2 ASS1 RNF121 TSLIG3A CTPS1 NUDT11 INHBE GFM2 FADS1 BEST1 MTLN TSC22D3 GLDN RPL22L1 DIRAS3 NUPR1 HSD11B2 LZTS3 PLAT ALS2 FAM53B GNAZ NECTIN2 SSH2 ADTRP TNC GPR179 INTU ANGPTL1 KCNA7 PPME1 PREX1 SOX4 PEBP4 RASL10B HSD17B1 SPRED2 SEC61G TUSC3 EPB41L4B ROBO4 SNX29 ADAM19 PKD1 KLF9 JPT1 NFE2L1 ANKRD12 PKHD1 TRIM5 PLEKHO1 MAMDC2 TMEM106C TNFRSF1B PGAM2 ITPKA ADGRG6 TMEM177 CCDC191 RPL32 MYH1 ZNF703 PCDH19 SNAI3 OBSCN ZRANB1 DHRS7C LRATD1 ANKRD30BL NCLN CHCHD6 ITGA1 B3GALT4 ARHGAP27 RPL11 FAM47E-STBD1 CDH1 ANXA6 KCTD17 CDKN2D PLEKHF1 SLC16A8 ABCB10 KIAA1671 ACAT2 SCD5 TSPYL4 GNG2 EEPD1 NAMPT SP7 ABCB4 MYO1D BMP2 SOX9 HCN3 PDE3A TMEM182 DESI2 RPS26 AURKA ABCG1 IDI1 ZNF711 HSF2BP PCYT2 SMARCA2 EPB41L1 AARSD1 FGF9 STK32C CELSR1 KIF20A FIBCD1 MARCKSL1 MAZ KCND3 PTCHD1 B4GALT5 ZER1 RASSF8 IFIT1 KIF6 CALD1 RPTN HSPA4L PTPRQ RPL17 SOX8 POLR3H PASK NPC1 SLC25A28 PHLDA1 SLC26A4 DHX29 COA4 ACTN1 TRERF1 ABCA8 UNC119 GALNT13 GOLIM4 ITPKB DEPP1 MYF6 RSAD2 PTPDC1 SNRPF KCNJ12 ARHGAP28 COL4A5 JAM2 STRC PALM2AKAP2 MRAP2 AMOT PLN AKAP1 PPP1R27 NTAN1 SERPINB7 CDH15 TMT1A C11orf96 FOXO3 FEM1C ADGRA3 SAMD8 SYNM HEATR3 SYTL2 DDX55 RUNX1T1 EEF1E1 SH3D19 CAMKK1 LRRK2 PLAGL1 RUNX2 C1QTNF5 SEMA4C KCNC4 CHST2 PARD6G MIA2 NOXA1 ZFP36L2 TYMP AFAP1L2 PHYHD1 NGFR TOP2A NOP16 TLE1 CBX7 ALOX5 PPIB SLC16A4 RPSA RFFL AHSA1 ATP2A3 TCEAL7 CCDC85B GLUL MAS1 PPM1B CLIC5 CDC42EP4 CFL1 PSTPIP2 TEAD2 SMAD3 FKBP14 ATG16L2 VWF PGM5 TMEM144 SCN4A EFHD1 HCST ARHGEF3 RAB11FIP5 LMTK1 IRX3 CXCL2 INPP5A WDR81 NPM1 SLC35E3 NEURL1B RPS12 SNORC KIAA1549L THOP1 PAQR8 CACNA1S IL1RAP PEA15 VAX2 GLT8D2 PPIL1 ZNF449 ARHGAP4 PHOSPHO1 KLF6 QRICH2 SIX5 IPO4 ZNF395 VASH1 TXNL4B PSMD10 RARG ZNG1E TSC22D1 HDDC2 RBM8A ADSS1 EZR PCDH7 MEX3A N4BP2L1 MYL10 TAGLN BACE2 KISS1 PDLIM4 SH3GLB2 LRP4 KLHL24 ANKRD36C TDG IGFBP3 ZNF622 MAFG SAP30L AGTRAP RNF128 GTF2A2 LIMK2 NHLH2 ITIH4 SLC7A8 SLC1A3 FAM20C SLC24A2 CLIP3 PLCD1 BID ZNF239 PIWIL2 PFAS PLEKHG5 MYL5 ZNF699 CACNG4 HPS5 POP1 AMY2B NEIL1 TSPAN12 TMOD4 TMEM132A MROH5 CYP51A1 AVIL EYS ANKS1A RMDN2 GRK5 PDCD1LG2 TSPAN15 HEPH GINS4 TGM1 ABCB9 PPIL6 PLEKHA6 MAL LAYN SCUBE2 NTNG2 MPDU1 RHOA RTN4R EFCC1 SYNJ2 MUSTN1 MYL2 CHD3 REEP6 RPL36A RNF39 PSD4 ERBB3 LRCH2 ENOX1 ILDR2 DDN ST6GAL2 CCT3 EIF5A RRAS PRAG1 IFIH1 NCBP2 RAET1E DNAH7 LDLR FNDC1 MKNK2 GALNT15 CCNG2 TMX4 DUSP14 IFTAP P2RX1 EBP SLC4A4 ITGB7 STRN PNPLA7 UTP15 APLP1 ITGB1BP2 RPS27A LDHD ID2 TSPAN32 GUCY1B1 USP54 DGKI PIPOX XIRP2 NMRK2 STIP1 SLC4A11 DDAH1 MPC1 AMPD3 ABAT ADD3 DBN1 KCNH1 IZUMO4 CPLX1 NOCT TEX14 BCOR PRKCQ NFASC SLC48A1 IFRD1 SESTD1 KCNH3 MROH1 RGMA SYTL4 RRM2 ZMIZ1 ZBTB4 PDLIM3 METTL1 EPHA2 NOL9 FXYD6 COL8A2 GMIP NOP2 CREG2 ZC3H12C THSD1 ABR ITIH3 RNF122 NAV3 LYPD6 NUDT8 HSD17B7 MAGEL2 MGST3 MVD PLEC RADIL PLOD2 OVCA2 PDIA3 NAP1L3 MOK CD109 SORBS2 ATP8B1 SNRPE PKN3 EMILIN2 NIFK SOD2 HHATL EXOC3L4 SDHA CAVIN1 FBXO10 SEMA3C CD180 SLC46A3 CSF1 HSPB1 ATL3 COL4A2 PATJ EPHB2 CIROZ AK7 DPYSL2 MBD3L2 MAML2 TMED3 LMCD1 TEX2 SEZ6 CACHD1 PARP1 TECRL PDZK1 SYT15 CCDC28A TRIB3 EFR3B PITPNM2 CHAC2 PMEPA1 FBXO44 HIF1A MINDY1 CYTIP PGAM1 FXN CEMIP2 HMBOX1 OLFM4 SSH3 LPAR4 FRAS1 PGGHG IFIT2 RASSF3 CCR7 TP53I3 ZNF655 LANCL2 PEG10 A4GALT ZNF33A MAP4K1 KLHL41 FJX1 ANGPT1 PRR35 PTCH2 NDRG1 SKP2 ACTB CYTH1 RAD21 ELF4 CADM4 ADAMTSL5 SLC7A11 NCBP1 CRACR2A UBE2V1 CYP19A1 EEF2K MAP2K3 KREMEN1 ARHGEF25 NOX4 FIGN RPS19 BCKDK ACOT7 ATP5MC1 PCNT PHLDA3 ZC3H6 ALOX12B NINJ1 ZNF462 ANKRD65 ANGPTL7 HK3 C1orf226 FSHR BDH2 NOP58 SINHCAF CCDC69 TRIM25 MYH7B ZNF705G CRAT ITGAD PROM1 SATB2 SFRP4 ALDH3B1 TACR2 IGFBP1 ERC2 DUSP16 DUSP15 COL24A1 TRIM59 GSDME ABHD3 ADAMTS12 RRP1B IRF6 METRNL NUP93 ABCE1 GGH ACVR2A MTCL2 GPSM2 RAB33A STT3B MARCKS HSD17B10 SQLE AARD PCSK4 EARS2 TIPARP PNO1
Column: 41598_2020_58668_MOESM7_ESM.xlsx-Supplementary_Table_S2-Supplementary_Table_S2_Differentially_expressed_genes_at_RNA-level_from_simvastatin-treated_primary_human_myotubes_FDR_0_05
Caption: Dataset File S5

Genes (53): KIF1A SLCO5A1 FDPS CYP51A1 DHCR7 ABCG1 EBP MVK CENPI MSMO1 IDI1 ITIH1 HSD17B7 RAB33A STARD4 SLC2A6 HMGCS1 ACSS2 VWF FABP3 ELOVL6 ANKRD30BL TM7SF2 SLC29A2 ERG28 ACAT2 P2RY6 HFM1 PLA2G3 GPR85 LDLR LDHD SLCO4C1 HMGCR SC5D MVD NSDHL TMEM97 PCYT2 FDFT1 PEG10 LUC7L2 RPTN PDE3A LPIN1 DHCR24 SQLE TOP2A INSIG1 LSS CDHR1 GPR20 ACLY
Column: 41598_2020_58668_MOESM7_ESM.xlsx-Supplementary_Table_S3-Supplementary_Table_S3_Differentially_expressed_genes_at_RNA-level_from_rosuvastatin-treated_primary_human_myotubes_FDR_0_05
Caption: Dataset File S5

Genes (837): ATP6AP1 CLTA ADD1 ALCAM TOR2A ANP32E TMOD1 MTURN LHPP NUP43 DCTD FN1 TPD52L1 LAMC1 CCDC22 PUDP RFTN1 RBM25 MYL4 EIF4B TOP2B ULK3 AKT2 CAPNS1 CPT1A VPS11 STRN SUPT5H UBFD1 MYH7 PPA2 PGGT1B CPPED1 ITGA7 GALNT1 RRP1 SNX5 CTSB SNX2 CEP170 TARS3 PRPF40A NHLRC2 DDX21 ITM2C SLC25A11 COL1A2 GSR HACD3 ACTA1 RPL31 ACBD5 TPD52L2 INPP1 LSM12 COQ9 RYR1 PEBP1 CDC73 SCPEP1 ERO1A MRPL1 DPH5 CLSTN2 CDH13 ITGA3 PRMT1 RNF14 HTRA3 RRP12 RANBP9 BTF3 ENO2 UGDH SLC1A5 TRIM54 IDH2 EXOC5 CASQ2 MRPL46 COL5A1 ATP2A1 SF1 EEF2 MAPRE3 GLYCTK MAPDA MXRA7 SNAP29 COG3 UBTF LANCL2 BPGM SEMA3C MMAB PLCG1 TM9SF4 TOM1L2 APP LMNA SAMHD1 TNS1 KYAT3 SNU13 ALG11 NPNT TPI1 COG7 HEBP2 ENO3 NIPSNAP3A PTGDS FUNDC2 HMOX1 MMP14 SWAP70 AGFG1 CKB TBC1D24 ABR FARP1 CHD4 CNN2 TAGLN2 TUBB2B SPART GRPEL1 REEP6 PADI2 TNNC1 PRPH RAB5A ATXN7L3B THUMPD3 ACSL3 ADA ATG9A AAGAB PACSIN2 PES1 WDR82 RPA1 CDH15 IFT25 NUCB2 OS9 ILF2 VPS16 ARPP21 TNNI1 TNNI2 MYH1 NELFB THY1 ACSL4 WDFY3 SYMPK SPCS1 IGBP1 CLPTM1L GLO1 ATAD1 GNS CRAT DDX5 KGD4 BCAP31 TOMM22 SMARCE1 PWP2 SUPT16H ZPR1 INTS2 DBI IDH1 AKR1B1 SNX17 MYL5 ACSF2 IKBIP LASP1 EIF2B4 TRAPPC3 IRF2BPL FKBP15 PTPN1 ASS1 PEPD MYOM2 RBM42 ATP1A2 AP1B1 DCUN1D1 PTPA AKAP8 ITGB5 COPE ZFR HSPA1A RPS16 LAMTOR5 TNC ATL2 MYL3 SEC24A RILPL1 GAMT C12orf57 ALPL ISOC1 ARHGEF6 DDX46 SRSF11 VPS25 ATP6V0A2 SLC1A4 COPS6 CCDC80 UGP2 BUB3 DTNA VPS52 GIPC1 CD276 RPS27 MCUB GALK1 DAP3 TTN TXN RMDN3 UPF2 RICTOR MYEF2 MRPS31 NSDHL NAA25 PCCB MYOM1 CCAR1 POP1 NIBAN2 EML1 TRIM23 ZNF292 BOLA2 GLIPR2 PDS5B GPNMB MRPL41 LSM1 RPL34 TMED5 DHX8 ZFYVE1 SCYL2 TBC1D13 SACM1L HLA-G SPCS2 PDIA5 CACNG1 NCEH1 SH3BGR PLA2G15 MTOR ACSS2 SLC44A2 AKR1C1 DYNC1LI1 RPL11 EXOG TST EFHD1 HDAC6 MYH8 MYL6 EIF2B2 STIM1 S100A13 ELP1 CLEC16A UBR1 TRPM4 TMT1A CSNK1A1 HDDC2 LARS2 WDR18 FOCAD ZC3H6 TWF2 FLNA CTBP1 PFKP PPAN CRIP1 BLOC1S1 DDR2 HSPB1 RAB21 PHYH ATXN2L MMP2 COTL1 FXR2 CHRNA1 BIRC6 PCCA CHP1 DNM1L IDI1 MTSS2 APAF1 TGM2 TRNT1 STAU1 RAB12 RASGRF2 TCP11L1 FTH1 PPP2R5C SLC7A5 METAP2 SEL1L FBN1 MAPK12 ENO1 MAP2K1 COX6C DDX50 PAPSS1 CSTF3 MYDGF CAVIN2 CLIC1 RAP1A STAT6 DCTN4 AUP1 CFL2 CTNND1 USP24 PGM5 RRAS2 SLC30A1 NUDCD1 SQSTM1 RPS13 CTSH PPP4R3A RPAP3 UBE2G1 FDFT1 LRRC17 ALPK3 GCDH ABLIM1 RSL1D1 RASSF4 JPT1 LIMCH1 CCDC3 MYH6 OXA1L SLC25A13 LPXN ZNF512 EIF3G CDC5L RPL19 FUBP1 PUF60 CCNDBP1 TKFC AAK1 ASL CACNA1S INPP4B DAPK3 TMEM167A SGCB CORO6 PANX1 TPM2 HEATR5A LGALS3BP HOMER1 OSTF1 ACACA GRAMD2B MRPL39 MYO1D PNN ATG7 GSTP1 CAMK2D SUPT6H VAT1 HLA-A SLC33A1 RTN3 PRKCSH PRKAA2 FILIP1 DSG1 XRCC4 SMYD1 DPAGT1 CSTF1 HMOX2 LYPLA1 JPH2 STARD9 EXOC1 LDHA FOLR1 MYH3 TP53BP1 ACP2 FTSJ3 ACAT2 SPARC TRAPPC4 OBSL1 U2SURP DCAKD TOM1L1 TP53I11 COG5 ANKRD44 TMOD3 PGAM2 PRCP ZC3HAV1 MRPL11 SH3BGRL3 RNMT MGLL ANKRD2 GEMIN5 GSN ZNFX1 ACTR3B ARPC1B ARL6IP5 NF1 CNIH4 NEDD4L DEK IDH3B NCDN TPPP3 TCF25 AAMP DHCR7 SARDH C1orf198 GET4 DHCR24 ADISSP PDIA4 VPS29 SFXN1 SDF4 CCDC90B ATG3 AASDHPPT ITGB1BP2 REXO2 PCBD1 PIGS MYL11 CORO1C UTS2 ATP5PF BAG5 PTPN11 PPM1G L1CAM AHNAK2 GTPBP4 NAGLU PPP1R18 S100A10 NUFIP2 WDCP DIS3 ERAP1 S100A4 SYNE1 EIF2AK2 CALU MMS19 PPP6C PHYKPL B2M ITGB8 ATP1B4 ANTXR1 GIT2 AKR1D1 MYL1 NUBPL NSUN2 DDOST NXF1 CCDC6 INPP5K MRPS15 PKN1 MCRIP1 PALM2AKAP2 AP4E1 STK3 DRG1 NAA20 ABCF2 GALNS MYH7B U2AF2 POGLUT3 BPHL TSFM CD44 GNPDA2 LARP4 ARMC8 CAPN2 VPS37B RAB1A MYH4 OCIAD1 CARM1 METAP1 CTSC SLC25A1 HMBS PRDX5 EPHX1 ATL3 CLASP1 MYOM3 COX7A1 GNB2 HSPA14 STARD13 RTN4 TUBB3 MRPS35 SCCPDH ALDOC MCAM RNF123 IFT27 S100A11 MRPS9 CAND2 UBE2R2 PLEKHO2 SERPINE2 CD59 NOL6 SLC3A2 USP10 CRYAB APOBEC3C EDIL3 VPS33A RPS24 PDE2A GOLGA2 LCMT1 NAXE PITRM1 DBN1 HEATR3 MYO6 CRK ITGAV GMPR2 PPIL3 MAGED2 ESYT2 RIMOC1 PROB1 NPC1 NQO1 CERT1 WDR75 CHID1 TPM4 IQGAP1 CPOX AKAP12 MSH2 EPS8L2 GFPT2 TGFBRAP1 GSTO1 S100A16 POFUT1 SLC2A5 RAB24 KLHL31 CBX1 SRL ASPH PRKCA GALC ALG2 CDC42 LMCD1 POLR2L TXLNB ABHD11 DMPK HCFC1 CSTF2 ABLIM3 KRAS FHOD1 SRI MACF1 IGF2BP2 RMDN1 RRAS ARHGAP12 LTN1 PREP KCTD12 EIF2B3 COL1A1 DCAF7 MTMR6 YWHAH UAP1 SLC38A2 CREG1 OLFML2A MAP1B TRPV2 PTPRO XRCC5 NDUFAF4 SIL1 ABAT FERMT3 SLIRP MAP7D1 MRI1 COA3 PTPN12 DYNC1I2 GAA RDX MYL6B UROD NDRG1 USP39 PRPF6 UNC45B ARPC5 RPL38 PGK2 PSME2 ZC3H15 CLTB ARL2 MPC2 RAB34 NHERF1 TPM1 ARFGEF2 RPL24 AIF1L DIAPH1 SF3B1 PPME1 TRIM55 DPYSL2 NUDCD3 WDR26 ATP2B3 RBM12 SLC4A7 JAM3 SORT1 MTREX ITM2B PRKG1 MRPL44 TMLHE GNAQ SMPX STX8 PLOD3 EZR MTPN F13A1 RCL1 AGPAT3 PRKRA MYH2 JUP SAMM50 PTBP1 XPO5 OSBPL8 XRN1 NIF3L1 LACTB SEC13 DPYSL3 WDR47 TMEM97 HNRNPUL1 PPIL4 SHLD2 ERCC3 RPL9 RPS26 MRPS17 PCYT2 TPP1 SOD1 MAPK14 KIDINS220 LIMA1 GABARAPL1 PMPCA NT5DC3 TBC1D15 CD82 LRRK1 OPTN MRPL50 STAMBP TGFBI CD36 AKR1C3 BPNT2 ABCB7 RBBP7 ANXA4 PRPF19 INPPL1 MVK EIF2S2 ITGA6 RPS10 ALDH16A1 DCPH1 YARS2 SERPINF1 KLC2 PRXL2A LZTFL1 UQCR10 TKT MTHFR CD9 KIFBP FABP5 CHCHD3 TBC1D17 RAI14 TIMP2 CD81 HSPA2 CDKN2AIP ALDH3A2 TWF1 UBR3 GOSR2 HSDL2 SORBS2 PARP1 NT5E NAT10 C1orf50 NRBP2 CAP1 LZIC EIF3K IST1 S100A9 GTF2B ARMCX2 ACAA1 VIM MVB12A MYL9 LMOD2 LSS SNRPA1 ERC1 ERMP1 STOM HEXB UBE3A MRPS7 BCAS1 AK4 TNPO3 MYO1F ZBTB20 ANKS1A SORD CAPG CDK18 CLPX CYP51A1 WWTR1 STX7 YME1L1 STK38 EMC3 ANKRD1 TAX1BP1 NEK9 PSME3 ISOC2 CSPG4 NOP2 MYBPH MARCKS ALDH3A1 PELO ATP2B1 G6PD CSRP1 FKBP8 BAG1 GLMN KCMF1 EHBP1L1
Column: 41598_2020_58668_MOESM7_ESM.xlsx-Supplementary_Table_S5-Unnamed_1
Caption: Dataset File S5

Genes (487): CHMP7 COG5 IFT25 RASSF4 PPP2R5E MYL3 USP39 DDR2 STARD13 TRIP10 NEK9 LPXN MRPL14 CASP7 LTN1 DAP3 GNS HINT2 TTN UQCRQ RCN3 SORD ANP32B EFHD1 CDO1 CSTF3 KIDINS220 ZNF292 ANXA4 COMMD5 MRPL46 CAT MDC1 LRRC40 PLP2 RIPOR2 PPIL4 PES1 ARSA GFPT2 UBA3 BID GMPR2 LSS KIFBP HMOX1 TPMT SLIRP COG3 TRAPPC4 DPYSL3 OSBPL8 HLA-A HLA-G ANKS1A CHD4 OCIAD1 AGPAT5 NXF1 ATAD1 BCKDHA ZC3H6 SACM1L PTPN12 DHCR7 XRCC4 SLK ZBTB20 STAT3 UROD SLC25A12 SCAMP1 PPM1G PDE2A UBE2O CNIH4 TBC1D15 NAA20 CPPED1 ATP1B4 SPART DERL1 CAV3 EIF2B4 AAMP COLGALT1 FASN CTSC PANK4 ASAP2 COL1A2 FDPS ADA CYP51A1 ADISSP STX8 ACTR3B SEC63 CRELD2 RAP1B NUP85 MYL6 RBM34 FITM2 RAB24 NCK1 PPIL3 STING1 DHRS7B GCLM MRPL33 COX7A2 COG7 IDI1 PTMS MYH7B MMP14 UPRT CCAR1 RCL1 INTS2 RAB5A PCNA NSDHL DMPK PRKAG3 COL5A1 COPS7A PCBD1 NPNT DRG2 CYB5A SEC24B AGPAT3 WDR26 GLRX5 ERMP1 NOL6 KRR1 VPS37B IRF2BPL S100A8 PTGR2 DPH5 SF3B1 ABHD11 MCCC2 CTSH SRRT SLC12A9 DTNA DCUN1D1 ARMC8 PALM2AKAP2 RPE TRPM4 XIRP2 SOD2 DHX30 TXNDC12 NUDCD1 CMBL SERINC1 ATP6V1G1 DLGAP4 MAPK14 CD47 MRPL50 GABARAPL1 RPA1 FAM162A UNC45A COXFA4 GET4 WDFY3 PREP TNNI2 PKN2 FTL IST1 EMC4 C1orf50 KCTD12 MRI1 TMT1A TARS3 XRN1 U2AF1 DIAPH1 SIL1 RDH11 SNU13 MAPK3 PSME4 FHOD1 PHYH TRPV2 FTO RBM39 CDC23 ACAT2 ABAT CHP1 CRAT NFU1 RAB22A DNAJA3 FN1 NEXN PDIA3 DDX18 MRPL16 ATP6AP1 AFG3L2 VPS13A CST3 GOLGA4 SCYL2 VAMP7 TMT1B GGT5 ACTA1 CTSB LHPP VPS52 RALB UCHL3 SNF8 GLMN PCCA TST FADS2 PEPD HNRNPUL1 HMGCS1 ITGA7 SMU1 ECM1 RTN4 A2M PGGT1B TMPO KGD4 LEMD2 SEL1L VPS16 TUBB3 GLYCTK SEC13 ERO1A ACBD5 EIF6 GCDH ZC3HAV1 ZNF512 CD109 ACADS PLEKHO2 POFUT1 TAX1BP1 PNPLA6 GIGYF2 NIF3L1 TMED5 CRIP1 CDC5L EPS8L2 L1CAM NUDCD3 TM9SF4 SRSF11 WDR75 VPS41 NDUFB5 PPAN FUNDC2 VPS26B ACOX3 CCDC90B MRPL39 COX7A1 BCAP29 ALG11 ARHGAP17 SNX17 THOC2 TMEM97 ENDOG EMC7 PLA2G15 GNPDA2 IGF2BP2 ATXN7L3B FDFT1 KANK1 POP1 SCPEP1 DSG1 SYAP1 MRPS7 ZFYVE1 PDPR MMUT SPCS1 HSPA14 F13A1 DCAF7 REEP6 MCCC1 HSDL2 PTPRO PPIC TNS3 SORT1 ERCC3 TMEM205 NGLY1 OS9 ADD1 EIF3K FTSJ3 MVK ANKRD2 DHCR24 COMMD7 HCFC1 GALNT1 TJP1 TIGD1 PARP4 GPD2 TPM1 HECTD3 COPS6 TRIP4 TOP2B ISOC1 APMAP ACLY SEC22B PPP4R3A ATP2A1 ARHGAP12 PI4K2A SLC30A1 AKAP13 CSTF1 RPAP3 TMLHE PEBP1 CTBP1 GTF2I NUP188 CLSTN2 TKFC PRXL2A WWTR1 SLC25A1 POLR2G NDUFA11 TUBB2B ACACA DIP2C TBCD DCPH1 STRN CCNY LARS2 ACSS2 CLPTM1L AIF1L PTGES3 NELFB PANX1 PGK2 MRPL4 NUP160 LAMTOR3 TRIM23 HTT RILPL1 RANBP6 TSFM DDX46 MMP2 BPGM APP PDCD2L GLO1 NENF UBXN6 GNL1 PLCG1 BCAS2 AKR1D1 PCCB DHX32 AGFG1 SETD7 S100A9 ANO10 CKMT2 ZNFX1 CYB5B CACNG1 CDC73 NISCH FAR1 STK3 WDCP MYH6 GTPBP1 AGK FAF1 LRRFIP1 ASPH WDR5 AASDHPPT ALG2 PDCD10 ACSL1 LACTB PROB1 FOCAD FABP3 TOR2A BSG INPP5K ABCB7 STAU2 AHDC1 SQLE AAGAB MTMR6 TMEM87A FECH RDH13 COTL1 SNRPE TP53I11 PPP2R5C RASA1 MYOM2 SLC4A7 RASGRF2 NID1 ATG4B CERT1 TPP1 NUP62 GLG1 MXRA7 GAB2 ALDOC RBM42 CUL2 ATP6V0A2 MVD CPT1A UAP1 PGAM2 RICTOR AKT1 AUP1 NAGLU IGBP1 RAB1A B2M ETFDH AIMP2 NAT10 LANCL2 PSMB4 RNMT EIF2B2 UBFD1 TNPO3 MGST3 PRPF40A YME1L1 CDKN2AIP POLDIP2 RABGGTA RNF123 PTPN1 NF1 SLC16A3
Column: 41598_2020_58668_MOESM7_ESM.xlsx-Supplementary_Table_S6-Unnamed_1
Caption: Dataset File S5

Paper: PMC7005895
